Paper: PMC9288793
Source: Rummagene, which extracts columns of genes from supplementary tables. Genes are given as human symbols even where the study used another organism, and not in the table's order.

Column: EHF2-9-2388-s001.docx-1-Genes
Caption: The flow chart of this study is provided in Supporting Information, Figure **S1**  Table S1. 48 differentially expressed genes. Table S2. 149 common variants with Minor Allele Frequency (MAF) > 0.05 in the 48 ARGs. Table S3. Statistically significant common SNPs in the dominant and recessive models by univariate Cox regression analysis. Table S4. Genetic variants reported in related to the prognosis in HF patients. Table S5. AUC for CHF with 5 different models. Table S6. AUC for CHF subgroups of 5 models. Table S7. Pairwise comparison of ROC curves in 3 models. Figure S1. The flow chart of the study. Figure S2. Screening candidate ARGs through combining transcriptome data and whole exome sequencing data. Figure S3. LD Structure and Haplotype Blocks of the 13 SNPs. Figure S4. Histogram of distribution of genetic risk score  Click here for additional data file
Genes (7): ATG2B, C9orf72, HSP90AB1, ITPR1, MAP2K7, OPTN, RPTOR

Column: EHF2-9-2388-s001.docx-2-Table_S4_Genetic_variants_reported_in_related_to_the_prognosis_in_HF_patients_1
Genes (19): ACTN3, ADRA1D, ADRA2C, ADRB1, ADRB2, AGER, AGT, AGTR1, CRP, CYP11B2, DOCK6, GRK5, IL6R, MMP9, NOS3, OMA1, SLC6A2, TNF, VEGFA
